Paper: PMC9438242
Source: Rummagene, which extracts columns of genes from supplementary tables. Genes are given as human symbols even where the study used another organism, and not in the table's order.

Column: 13287_2022_Article_3117.nxml--A
Caption: genes that significantly changed expression upon licensing with TNFα and IFNγ. Of these genes, 35**1**  The licensed hiMSC-secretome and enriched biological pathwaysUpreglated GenesCXCL8/IL8ICAM1IFI44LSAMD9LMX1GBP1IL6HLA-DRAGCH1HLA-BAPOL6CTSSTNFAIP3SERPINB2C15orf4810−
Genes (14): APOL6, COXFA4L3, CTSS, GBP1, GCH1, HLA-B, HLA-DRA, ICAM1, IFI44L, IL6, MX1, SAMD9L, SERPINB2, TNFAIP3

Column: 13287_2022_3117_MOESM1_ESM.docx-0-
Caption: obtained by the Medical Ethical Committee of the LUMC and is available under number P**1**  Additional file 1: Supplementary Materials and Methods, Figures, Tables
Genes (7): GAPDH, HLA-DRA, IDO1, MKI67, SDHA, THBS2, VEGFA
